Source: Rummagene, which extracts columns of genes from supplementary tables. Genes are given as human symbols even where the study used another organism, and not in the table's order.

Genes (6): A4GALT, G6PD, GAPDH, PDP1, PEPC, TPI1
Column: peerj-09-11525-s007.xlsx-RNA-seq_data-The_expression_levels_of_nine_different_genes_in_the_RNA_sequencing_results_of_Chlorella_TLD6B_under_different_salt_treatments
Caption: respiratory chain. Seven were up-regulated and two were down-regulated. The qRT–PCR primers listed in **Table S7**  Primer list, qRT-PCR, and RNA-seq data  Click here for additional data file

Genes (8): A4GALT, ACLY, ACSL1, G6PD, MMP12, PDC, PDP1, PEPC
Column: peerj-09-11525-s010.xlsx-Table_S10-Unnamed_1
Caption: treatments, and 6-phosphofructokinase (PFK) was up-regulated under the high salinity treatment (Fig. 6 and **Table S10**)  Log2(fold-change) in expression values of genes associated with central carbon metabolism, fatty acid biosynthesis, and TAG biosynthesis in Chlorella sp. TLD6B under low (0.1 M NaCl addition), Nacl1) and high (0.8 M NaCl addition, Nacl2) salt treatmentsCK, the control; indicates log2FC < 1; Inf, Infinity; CK18, the sample collected from the control group on day 18; Nacl1, samples collected from the low salinity treatment (0.1 M NaCl addition) on day 18; Nacl2, samples collected from the high salinity treatment (0.8 M NaCl addition) on day 18. Enzyme names are defined in Figs. 3 and 6  Click here for additional data file

Paper: PMC8174150
